Paper: PMC10036891
Gene lists read by software from the paper's tables and supplementary files (Rummagene). Names were converted to human gene symbols, whatever the organism studied; row order is not kept.

Column: mmc2.xlsx-Hoja1-Symbol
Caption: Supplementary material
Genes (93): CCL22 SYP SLC18A2 TSC2 IL2 IL1B CRP AIM2 HBA2 TSPO IL6 SLC7A11 CCL3 IL2RA OXT CYP2D6 CDH2 CD40LG GRIN2B CD4 OXTR MAOA BDNF GFAP NEURL1 SCN9A HSPB1 ALB MTR PDCD1 CCL2 PRL NQO1 CCL17 GRM5 DPP4 IL17A CDH17 PTH CNTNAP2 CD8A MT-CO2 PTGS2 DDC SLC19A1 ITGA6 COMT DRD2 ITGB3 HP IGF1 LEP APOE NFE2L2 CXCL8 SERPINE1 OPRM1 HBB CD19 NF1 RETN DRD3 FOXP3 S100A9 HTR2A TNF ITGA4 ITGAV RFC1 GAPDH CCL5 MAOB IL13 GHRL RELN GCH1 IFNG NCAM1 HBA1 GPT INS DYRK1A CHL1 CD79A DHFR ADCY8 HMOX1 UBE3A ITSN1 CD38 GDNF RGS14 FABP2
